Paper: PMC9632922
Source: Rummagene, which extracts columns of genes from supplementary tables. Genes are given as human symbols even where the study used another organism, and not in the table's order.

Column: pone.0276407.s004.xlsx-T-test_TBI_-_CSF-Name; pone.0276407.s004.xlsx-T-test_Borrelia_-_CSF-Name; pone.0276407.s004.xlsx-T-test_inflammation_-_CSF-Name
Caption: used for statistical tests and the results can be found in the supporting information **S1**  Cohort 1.Statistical test data and results of t-test, and cluster calculations of CSF and serum.(XLSX)  Click here for additional data file
Genes (123): LIFR, CD200R1, NRP2, CADM3, LAYN, GFRA3, NMNAT1, CD244, MMP10, RSPO1, WFIKKN1, MDGA1, BCAN, TUBGCP5, IL6, CD274, SMOC2, CXCL9, NTRK2, SCARF2, RGMB, SCARA5, JAM2, CD8A, ACVRL1, EFNA4, LAIR2, CST5, MATN3, OSM, CD6, TNR, CPM, PDGFRA, DRAXIN, FLRT2, TNFRSF9, CDH6, CDCP1, IL7, CX3CL1, TGFA, CCL28, CDH3, IL10RB, UNC5C, CCL23, TMPRSS5, CD300LF, SCARB2, NTRK3, MSR1, GZMA, MAPT, DDR1, HAGH, CCL3, TNFRSF21, CD5, CCL11, CCL25, CXCL5, SIGLEC1, CD300C, SPOCK1, ADA, TNFRSF12A, MANF, NGF, CXCL10, CCL2, CD38, IL20RA, CCL8, CTSS, CSF2RA, CSF1, CLEC1B, PVR, CD40, EPHB6, CPA2, HGF, CXCL6, VWC2, PRTG, CXCL8, CCL13, ROBO2, TNFSF14, NBL1, FRZB, PLXNB1, LTA, CRTAM, TNFSF10, CD200, LXN, CCL19, DNER, SMPD1, NCAN, CXCL1, CXCL11, TNFRSF11B, RGMA, KITLG, KYNU, ASAH2, TNFSF12, FGF19, NAAA, IL12B, IL18, CNTN5, PLXNB3, SIRT2, LIF, VEGFA, EDA2R, CTSC, CCL4, EZR

Column: pone.0276407.s004.xlsx-T-test_TBI_-_Serum-Name; pone.0276407.s004.xlsx-T-test_Borrelia_-_Serum-Name; pone.0276407.s004.xlsx-T-test_inflammation_-_Serum-Name
Genes (145): IL10, TNFRSF12A, CSF2RA, CXCL5, SULT1A1, CD244, IL7, UNC5C, IFNG, GDNF, JAM2, CRTAM, CXCL10, CDH3, CD6, CCL13, SIRT2, DDR1, TNF, VEGFA, CNTN5, DNER, CCL7, LXN, LIF, AXIN1, TGFA, CDCP1, FRZB, BCAN, SPOCK1, IL17C, CD40, CDH6, LAT, TNFSF11, NTRK2, CX3CL1, MMP10, CD300LF, SCARF2, CXCL6, HAGH, PDGFRA, EZR, GZMA, TNFSF14, CCL11, ARTN, CCL20, VWC2, IL17A, ASAH2, EFNA4, PLXNB3, CTSS, KITLG, SLAMF1, SMPD1, CXCL9, NAAA, LTA, TNFSF10, NTF3, CXCL11, PRTG, MDGA1, IL20RA, CCL25, CADM3, ROBO2, TMPRSS5, CCL4, FGF19, CPM, CST5, FLRT2, IL2RB, NBL1, NRTN, S100A12, CCL28, CLEC10A, RSPO1, HGF, CCL23, TNFRSF11B, CD38, NGF, LAIR2, LIFR, IL6, CCL3, ACVRL1, CCL19, RGMB, CLEC1B, SCARA5, TUBGCP5, IL18, NRP2, MSR1, CD5, MANF, WFIKKN1, CCL2, IL5, PLXNB1, EDA2R, IL13, CTSC, TNR, CXCL1, NMNAT1, ADA, SIGLEC1, IL10RB, CSF1, CD274, RGMA, EPHB6, IL12B, KYNU, CCL8, NCAN, MATN3, TNFSF12, OSM, TNFRSF9, PVR, LAYN, SMOC2, IL4, CPA2, CD200, CD200R1, SCARB2, CXCL8, TNFRSF21, CD300C, GFRA3, IL10RA, DRAXIN, CD8A, NTRK3

Column: pone.0276407.s002.xlsx-Blad1-Gene_symbol
Caption: rheumatic disease, systemic sclerosis, and Sjögren’s syndrome, but also demyelination, neuropathies, and prostate cancer (**S2**)  Background information for the biomarkers expressed in Cohort 1.The table summarize the correlation of the expressed biomarkers to biological process, tissue expression, disease area and associated diseases among CVI patients in Cohort 1.(XLSX)  Click here for additional data file
Genes (13): EDA2R, CTSC, NRP2, EZR, SCARA5, LAYN, HGF, SIGLEC1, MSR1, EFNA4, IL6, SCARB2, SCARF2

Column: pone.0276407.s007.xlsx-T-test_CSF-Name
Caption: (XLSX)  Click here for additional data file
Genes (124): TNFSF12, PDGFRA, ACVRL1, CPM, NMNAT1, LTA, MDGA1, EZR, DRAXIN, TNFRSF11B, CSF1, CDH3, CCL3, KYNU, CADM3, CXCL10, CPA2, CCL19, RGMA, PVR, DDR1, SIGLEC1, IL6, PLXNB3, CDCP1, NRP2, CD40, CTSS, CTSC, EDA2R, CD300C, ROBO2, CXCL8, TNFRSF12A, NTRK3, SPOCK1, CD200R1, CST5, MAPT, GZMA, CSF2RA, TNFRSF21, CCL25, ADA, IL10RB, VEGFA, MANF, STAMBP, SMOC2, CD300LF, FLRT2, NCAN, CCL2, IL7, TUBGCP5, PLXNB1, CCL4, MSR1, IL18, CCL28, S100A12, GFRA3, HAGH, KITLG, EFNA4, CD244, TNFSF10, CD200, CDH6, NAAA, LIFR, RSPO1, NBL1, TNR, CCL11, CCL13, CD8A, OSM, NTRK2, EPHB6, CXCL6, LAIR2, CD6, MMP10, UNC5C, CX3CL1, HGF, SIRT2, CLEC1B, IL20RA, BCAN, CD274, FRZB, CXCL11, FGF19, CNTN5, RGMB, NGF, SCARA5, LIF, VWC2, SMPD1, WFIKKN1, LAYN, CCL23, CD38, JAM2, TNFRSF9, CCL8, CXCL5, PRTG, MATN3, SCARF2, TGFA, CXCL1, IL12B, TNFSF14, TMPRSS5, SCARB2, CXCL9, CD5, DNER, ASAH2, CRTAM

Column: pone.0276407.s007.xlsx-T-test_Serum-Name
Caption: (XLSX)  Click here for additional data file
Genes (143): RGMA, CCL11, IL4, CCL3, CXCL1, TNFSF10, CSF1, LTA, ASAH2, SMOC2, OSM, AXIN1, MMP10, MSR1, IL12B, CXCL10, VEGFA, CNTN5, TMPRSS5, SULT1A1, CTSS, SPOCK1, ROBO2, IL13, CCL8, LAYN, TNFRSF9, IL10, PDGFRA, CD38, TNFRSF21, HAGH, GFRA3, ADA, BCAN, CDH6, CST5, IL10RB, CXCL5, LIFR, CXCL11, NBL1, CD300C, CD200, NTF3, LXN, LAT, SLAMF1, NTRK2, KYNU, TNFSF12, IL5, FGF19, SMPD1, CD244, NTRK3, RSPO1, CXCL9, JAM2, CD300LF, DDR1, KITLG, TUBGCP5, CCL2, IL2RB, SIGLEC1, CXCL6, CPA2, FLRT2, SCARB2, GDNF, CD5, IL10RA, IL20RA, CCL7, EZR, DNER, CPM, ACVRL1, CDH3, IL17C, PVR, STAMBP, TNFRSF11B, CLEC10A, CD8A, TNFSF14, CDCP1, WFIKKN1, GZMA, S100A12, TGFA, FRZB, PLXNB3, CD274, CLEC1B, CCL25, CCL28, NMNAT1, IL6, TNFRSF12A, CCL19, PRTG, TNFSF11, CCL23, CD40, RGMB, CCL13, MDGA1, TNR, CADM3, SCARA5, MATN3, DRAXIN, IL7, NRTN, NRP2, CSF2RA, CD6, VWC2, EPHB6, LAIR2, UNC5C, CCL4, MANF, CXCL8, CRTAM, CTSC, CX3CL1, IL18, NAAA, EDA2R, EFNA4, HGF, NCAN, LIF, ARTN, CCL20, IL17A, CD200R1, NGF, SCARF2, SIRT2

Column: pone.0276407.s007.xlsx-Normalized_CSF_data-Name; pone.0276407.s007.xlsx-Normalized_Serum_data-Name; pone.0276407.s006.xlsx-T-test_CSF-Assay; pone.0276407.s006.xlsx-T-test_Serum-Assay; pone.0276407.s005.xlsx-T-test_CSF-Assay; and 1 more
Caption: (XLSX)  Click here for additional data file
Genes (150): SULT1A1, IL10, TUBGCP5, IL20RA, CCL20, CLEC10A, TNFSF10, ACVRL1, RSPO1, TMPRSS5, FRZB, CPM, TSLP, CD244, IL2RB, CD6, S100A12, PDGFRA, IL2, TNFRSF12A, PRTG, AXIN1, IL10RB, MSR1, MDGA1, STAMBP, LAYN, CDH3, TGFA, JAM2, NCAN, RGMB, CSF2RA, SMOC2, MANF, PLXNB3, MMP10, PLXNB1, GZMA, CTSS, CD300C, CTSC, LIF, DRAXIN, ARTN, CD8A, MAPT, NRTN, KITLG, CSF1, TNFSF11, RGMA, CCL23, TNFRSF11B, GDNF, CCL25, NRP2, ROBO2, TNF, CD40, CXCL8, SCARF2, IL17C, IFNG, BCAN, TNR, IL4, CPA2, ASAH2, CCL13, TNFRSF21, UNC5C, TNFRSF9, CXCL9, DNER, CX3CL1, CXCL1, SIGLEC1, LAIR2, CCL11, CXCL6, NGF, HGF, IL17A, CCL4, HAGH, IL6, NTRK3, IL13, CD200, CD5, CD38, CD300LF, EPHB6, IL7, IL10RA, SIRT2, FGF19, CCL19, KYNU, WFIKKN1, CNTN5, GFRA3, MATN3, SCARA5, IL33, NBL1, TNFSF14, CRTAM, CD274, PVR, EZR, CCL8, CDCP1, SPOCK1, CD200R1, CADM3, IL18, LAT, NTF3, IL5, CCL3, LTA, NMNAT1, TNFSF12, LIFR, CLEC1B, CXCL10, CCL28, CXCL11, CST5, IL12B, OSM, CCL7, CDH6, CXCL5, FLRT2, DDR1, VWC2, CCL2, SCARB2, NAAA, EFNA4, SLAMF1, VEGFA, NTRK2, ADA, LXN, SMPD1, EDA2R

Column: pone.0276407.s003.xlsx-Blad1-Gene_symbol; pone.0276407.s009.xlsx-Blad1-Unnamed_2
Caption: systemic sclerosis, and Sjögren’s syndrome, but also demyelination, neuropathies, and prostate cancer (S2 and **S3**)  Background information for the biomarkers expressed in Cohort 2.The table summarize the correlation of the expressed biomarkers to biological process, tissue expression, disease area and associated diseases among patients with ongoing neuroborreliosis in Cohort 2.(XLSX)  Click here for additional data file
Genes (9): CLEC1B, GZMA, AXIN1, CXCL9, IL18, CXCL10, TNFSF14, CXCL11, S100A12
